Paper: PMC3276122
Gene lists read by software from the paper's tables and supplementary files (Rummagene). Names were converted to human gene symbols, whatever the organism studied; row order is not kept.

Column: 65.nxml--Gene
Caption: complete concordance between any of the polymorphisms and the QTL status of the patriarchs (**Table 4**)  Partial sequencing of positional genesTotalGDF15LSM4JUNDKIAA1683CIST1
Genes (5): JUND, CIST1, LSM4, GDF15, IQCN
